Paper: PMC4029581 (part 2 of 2)
Gene lists read by software from the paper's tables and supplementary files (Rummagene). Names were converted to human gene symbols, whatever the organism studied; row order is not kept.

Column: pone.0096139.s007.xlsx-Sheet1-Supplementary_Table_S7_Expression_levels_of_TGF-beta_signaling_pathway_genes_in_fetal_astrocytes_NSCs_and_neurons_and_astrocytes_differentiated_from_NSCs; pone.0096139.s007.xlsx-Sheet1-Unnamed_7
Caption: Expression levels of TGF-beta signaling pathway genes in fetal astrocytes, NSCs, and neurons and astrocytes differentiated from NSCs. (XLSX)  Click here for additional data file
Genes (135): ACVR1, ACVR1B, ACVR1C, ACVR2A, ACVR2B, ACVRL1, AMHR2, ATF2, BAMBI, BMP1, BMP10, BMP15, BMP2, BMP3, BMP4, BMP5, BMP6, BMP7, BMP8A, BMP8B, BMPR1A, BMPR1B, BMPR2, CITED1, CITED2, CREBBP, DCP1A, DCP1B, EP300, FKBP1A, FKBP1B, FKBP2, FOSL1, FOXA1, FOXA2, FOXA3, FOXB1, FOXB2, FOXC1, FOXC2, FOXD2, FOXD3, FOXD4, FOXD4L3, FOXD4L4, FOXE1, FOXE3, FOXF1, FOXF2, FOXG1, FOXH1, FOXI1, FOXI2, FOXJ1, FOXJ2, FOXJ3, FOXK2, FOXL1, FOXL2, FOXM1, FOXN1, FOXN2, FOXN3, FOXN4, FOXO1, FOXO3, FOXO4, FOXP1, FOXP2, FOXP3, FOXP4, FOXQ1, FOXR1, FOXS1, GDF1, GDF10, GDF11, GDF15, GDF2, GDF3, GDF5, GDF6, GDF7, GDF9, GDNF, HRAS, INHBA, INHBB, INHBC, INHBE, JUN, JUNB, JUND, KRAS, LEFTY2, MAPK1, MAPK10, MAPK11, MAPK12, MAPK13, MAPK14, MAPK3, MAPK8, MAPK9, MSTN, NODAL, NRAS, RAB10, RAB28, RHEB, RHEBL1, RRAS, RRAS2, SKI, SKIL, SMAD1, SMAD2, SMAD3, SMAD4, SMAD5, SMAD6, SMAD7, SMAD9, SMURF1, SMURF2, SNIP1, TGFB1, TGFB2, TGFB3, TGFBR1, TGFBR2, TLL1, TLL2, ZFYVE16, ZFYVE9

Column: pone.0096139.s009.xlsx-Sheet1-Supplementary_Table_S9_Expression_levels_of_MAPK_signaling_pathway_genes_in_fetal_astrocytes_NSCs_and_neurons_and_astrocytes_differentiated_from_NSCs; pone.0096139.s009.xlsx-Sheet1-Unnamed_7
Caption: MAP kinase pathways. We analyzed each of these pathways in our array dataset (Table S6–**S9**)  Expression levels of MAPK signaling pathway genes in fetal astrocytes, NSCs, and neurons and astrocytes differentiated from NSCs. (XLSX)  Click here for additional data file
Genes (531): ADSL, ARAF, ARHGEF4, ARHGEF6, ARHGEF7, ARHGEF9, ATF2, ATF7, BRAF, BTG1, BTG2, BTG4, CAMK4, CD2, CD247, CD27, CD40, CD40LG, CD84, CDK10, CDK2, CDK3, CDK4, CDK5, CDK6, CDK7, CDK8, CDK9, CDKL1, CDKL2, CDKL3, CDKL4, CDKL5, CEP152, CILK1, CNTFR, CREB5, CRLF1, CRLF2, CSF2RA, CSF2RB, CSF3R, CSNK2A2, CXCL1, CXCL10, CXCL11, CXCL13, CXCL2, CXCL3, CXCL5, CXCL6, CXCL8, CXCL9, DAB1, DAB2, DAPP1, DCX, DIRAS1, DIRAS2, DIRAS3, DMPK, DNAJC27, DUSP1, DUSP10, DUSP12, DUSP14, DUSP15, DUSP16, DUSP18, DUSP19, DUSP2, DUSP21, DUSP22, DUSP26, DUSP28, DUSP29, DUSP3, DUSP4, DUSP5, DUSP6, DUSP7, DUSP8, DUSP9, EBI3, EHF, ELF1, ELF2, ELF3, ELF4, ELF5, ELK1, ELK3, ELK4, EPOR, ERAS, ERF, ERG, ETS1, ETS2, ETV1, ETV2, ETV3, ETV4, ETV6, ETV7, F3, FAM43A, FAM43B, FAS, FASLG, FEV, FGF1, FGF10, FGF11, FGF12, FGF13, FGF14, FGF16, FGF17, FGF18, FGF19, FGF2, FGF20, FGF21, FGF22, FGF23, FGF3, FGF4, FGF5, FGF6, FGF7, FGF8, FGF9, FGFRL1, FLI1, FPGT, GAB1, GAB2, GAB3, GAB4, GABPA, GADD45A, GADD45B, GADD45G, GEM, GHR, GPS2, GULP1, HRAS, IFNA1, IFNA10, IFNA16, IFNA2, IFNA21, IFNA5, IFNA6, IFNA8, IFNAR1, IFNAR2, IFNG, IFNGR1, IFNGR2, IFNLR1, IFT22, IL10RA, IL11RA, IL12RB2, IL13RA1, IL13RA2, IL15, IL17A, IL17B, IL17C, IL17D, IL17F, IL18, IL20RA, IL20RB, IL21R, IL22RA1, IL22RA2, IL23R, IL25, IL27RA, IL2RB, IL2RG, IL3, IL31RA, IL3RA, IL4R, IL5, IL5RA, IL6, IL6R, IL6ST, IL9R, ILK, ILKAP, IRS1, IRS2, IRS4, JUN, JUNB, JUND, KALRN, KASH5, KRAS, KSR1, KSR2, LATS1, LATS2, LDLRAP1, LEPR, LIF, LIFR, LIMK1, LIMK2, LTBR, LY9, MADD, MAK, MAP3K10, MAP3K11, MAP3K12, MAP3K13, MAP3K20, MAP3K9, MAPK1, MAPK10, MAPK11, MAPK12, MAPK13, MAPK14, MAPK15, MAPK3, MAPK4, MAPK6, MAPK7, MAPK8, MAPK8IP1, MAPK8IP2, MAPK9, MAPKAPK2, MAPKAPK3, MAPKAPK5, MAST1, MAST2, MAST3, MASTL, MBIP, MCF2, MCF2L, MCF2L2, MLKL, MOS, MPL, MRAS, MYCN, NGFR, NKIRAS1, NKIRAS2, NLK, NOS1AP, NRAS, NUMB, NUMBL, OSMR, PDP2, PF4, PF4V1, PGF, PHLDB2, PLEKHG1, PLEKHG2, PLEKHG4, PLEKHG4B, PLEKHN1, PPBP, PPM1A, PPM1B, PPM1D, PPM1E, PPM1F, PPM1G, PPM1H, PPM1J, PPM1K, PPM1L, PPM1M, PRLR, PRMT5, PRP4K, PTPMT1, PTPN1, PTPN11, PTPN12, PTPN13, PTPN14, PTPN18, PTPN2, PTPN20, PTPN21, PTPN22, PTPN23, PTPN3, PTPN4, PTPN5, PTPN6, PTPN7, PTPN9, PTPRA, PTPRB, PTPRC, PTPRD, PTPRE, PTPRF, PTPRG, PTPRH, PTPRJ, PTPRK, PTPRM, PTPRN, PTPRN2, PTPRO, PTPRR, PTPRS, PTPRT, PTPRU, PTPRZ1, RAB10, RAB11A, RAB11B, RAB12, RAB13, RAB14, RAB15, RAB17, RAB18, RAB19, RAB1A, RAB1B, RAB20, RAB21, RAB22A, RAB23, RAB24, RAB25, RAB26, RAB27A, RAB27B, RAB28, RAB29, RAB2A, RAB2B, RAB30, RAB31, RAB32, RAB33A, RAB33B, RAB34, RAB35, RAB36, RAB37, RAB38, RAB39B, RAB3A, RAB3B, RAB3C, RAB3D, RAB40A, RAB40AL, RAB40B, RAB40C, RAB41, RAB4A, RAB4B, RAB5A, RAB5B, RAB5C, RAB6A, RAB6B, RAB7A, RAB8A, RAB8B, RAB9A, RAB9B, RABL2A, RABL2B, RABL3, RAF1, RALA, RALB, RALGDS, RALGPS1, RALGPS2, RAP1A, RAP1B, RAP2A, RAP2B, RAP2C, RAPGEF1, RAPGEF2, RAPGEF3, RAPGEF4, RAPGEF5, RAPGEF6, RAPGEFL1, RASD1, RASD2, RASEF, RASGEF1A, RASGEF1B, RASGEF1C, RASGRP1, RASGRP2, RASGRP3, RASGRP4, RASL10A, RASL10B, RASL11A, RASL11B, RASL12, RCSD1, RELT, REM1, REM2, RERG, RERGL, RGL1, RGL3, RGL4, RHEB, RHEBL1, RIPK1, RIPK2, RIPK3, RIT1, RIT2, RPS6KA1, RPS6KA2, RPS6KA3, RPS6KA4, RPS6KA5, RPS6KA6, RPS6KB1, RPS6KB2, RRAD, RRAS, RRAS2, SESTD1, SGK1, SGK2, SGK3, SH2B1, SH3BP5, SH3BP5L, SHC1, SHC2, SHC3, SHC4, SLAMF6, SLAMF7, SLAMF9, SNCA, SNCB, SNCG, SOS1, SOS2, SPATA13, SPDEF, SPI1, SPIB, SPIC, SPRY1, SPRY2, SPRY3, SPRY4, SRPK1, SRPK2, SRPK3, SSH1, SSH2, SSH3, STK32A, STK32B, STK32C, STK36, STYX, STYXL1, TESK1, TESK2, TNFRSF10A, TNFRSF10B, TNFRSF10C, TNFRSF10D, TNFRSF11A, TNFRSF11B, TNFRSF14, TNFRSF18, TNFRSF1A, TNFRSF1B, TNFRSF21, TNFRSF25, TNFRSF4, TNFRSF8, TNFRSF9, TNFSF10, TNFSF11, TNFSF14, TNFSF15, TOB1, TOB2, TRAF1, TRAF2, TRAF3, TRAF4, TRAF5, TRAF6, TRIB1, TRIB2, TRIB3, TRIO, ULK4, VAV1, VAV2, VAV3, VEGFA, VEGFB, ZFP36, ZFP36L1, ZFP36L2

Column: pone.0096139.s005.xlsx-Sheet1-Supplementary_Table_S5_Expression_levels_of_chromatin_binding_genes_in_fetal_astrocytes_NSCs_and_neurons_and_astrocytes_differentiated_from_NSCs; pone.0096139.s005.xlsx-Sheet1-Unnamed_7
Caption: A subset of transcriptional regulators that was examined was genes involved with chromatin dynamics (**Table S5**)  Expression levels of chromatin binding genes in fetal astrocytes, NSCs, and neurons and astrocytes differentiated from NSCs. (XLSX)  Click here for additional data file
Genes (183): ARID1A, ARID1B, ARID2, ARID3A, ARID3B, ARID3C, ARID4A, ARID4B, ARID5A, ARID5B, ASH1L, ASXL1, BAZ1A, BAZ1B, BAZ2B, BMI1, BPTF, BRD1, BRD2, BRD3, BRD4, BRD7, BRD8, BRD9, BRDT, BRPF1, BRPF3, BRWD1, BRWD3, CBX1, CBX3, CBX4, CBX5, CBX6, CBX7, CBX8, CDYL, CDYL2, CHD1, CHD1L, CHD2, CHD3, CHD4, CHD5, CHD6, CHD7, CHD8, CHD9, CLOCK, CREBBP, CTBP1, CTBP2, CTCF, CTCFL, DOT1L, EED, EHMT2, ELP3, EP300, EZH1, EZH2, GTF3C4, HAT1, HINFP, ING1, ING2, ING3, ING4, ING5, INO80, JADE1, JADE2, JADE3, JARID2, JMJD1C, JMJD4, JMJD6, JMJD7, JMJD8, KAT2A, KAT2B, KAT6A, KAT6B, KAT7, KAT8, KDM1A, KDM1B, KDM2A, KDM2B, KDM3A, KDM3B, KDM4A, KDM4B, KDM4C, KDM4D, KDM5A, KDM5B, KDM5C, KDM5D, KDM6A, KDM6B, KDM7A, KDM8, KMT2A, KMT2C, KMT2E, KMT5A, KMT5B, KMT5C, MBD1, MBD2, MBD3, MBD4, MECP2, MTA1, MTA2, NAB2, NCOA1, NCOA2, NCOA3, NSD1, PCGF1, PCGF2, PCGF3, PCGF5, PCGF6, PHC1, PHC2, PHF1, PHF10, PHF11, PHF12, PHF13, PHF14, PHF19, PHF2, PHF20, PHF20L1, PHF21A, PHF21B, PHF23, PHF3, PHF5A, PHF6, PHF7, PHF8, PRDM1, PRDM2, RING1, RNF2, SETD1A, SETD1B, SETD2, SETD3, SETD4, SETD5, SETD6, SETD7, SETDB1, SETDB2, SMARCA1, SMARCA2, SMARCA4, SMARCA5, SMARCAD1, SMARCAL1, SMARCB1, SMARCC1, SMARCC2, SMARCD1, SMARCD2, SMARCD3, SMARCE1, SMYD1, SMYD2, SMYD3, SPEN, SUV39H1, SUV39H2, SUZ12, TAF1, TRIM27, ZMYND8

Column: pone.0096139.s008.xlsx-Sheet1-Supplementary_Table_S8_Expression_levels_of_JAK_STAT_signaling_pathway_genes_in_fetal_astrocytes_NSCs_and_neurons_and_astrocytes_differentiated_from_NSCs; pone.0096139.s008.xlsx-Sheet1-Unnamed_6
Caption: Expression levels of JAK/STAT signaling pathway genes in fetal astrocytes, NSCs, and neurons and astrocytes differentiated from NSCs. (XLSX)  Click here for additional data file
Genes (206): ACKR3, AKT1, AKT2, AKT3, BCL2L1, CBL, CBLB, CBLC, CCL1, CCL11, CCL13, CCL14, CCL15, CCL16, CCL17, CCL18, CCL19, CCL2, CCL20, CCL21, CCL22, CCL23, CCL24, CCL25, CCL26, CCL27, CCL28, CCL3, CCL3L1, CCL3L3, CCL4, CCL4L1, CCL4L2, CCL5, CCL7, CCL8, CCND1, CCND2, CCND3, CCR1, CCR10, CCR2, CCR3, CCR4, CCR5, CCR6, CCR7, CCR8, CCR9, CISH, CLCF1, CNTF, CNTFR, CREBBP, CRLF2, CSF2, CSF2RA, CSF2RB, CSH1, CSH2, CTF1, CXCL1, CXCL10, CXCL11, CXCL12, CXCL13, CXCL14, CXCL16, CXCL17, CXCL2, CXCL3, CXCL5, CXCL6, CXCL9, CXCR1, CXCR3, CXCR4, CXCR5, CXCR6, EP300, EPOR, GH1, GH2, GHR, GRB2, IFNA1, IFNA10, IFNA13, IFNA14, IFNA16, IFNA17, IFNA2, IFNA21, IFNA4, IFNA5, IFNA6, IFNA7, IFNA8, IFNAR1, IFNAR2, IFNB1, IFNE, IFNG, IFNGR1, IFNGR2, IFNK, IFNL1, IFNL2, IFNL3, IFNLR1, IFNW1, IL10, IL10RA, IL10RB, IL11RA, IL12A, IL12B, IL12RB1, IL12RB2, IL13, IL13RA1, IL13RA2, IL15, IL15RA, IL19, IL2, IL20, IL20RA, IL20RB, IL21, IL21R, IL22, IL22RA1, IL22RA2, IL23A, IL23R, IL24, IL26, IL2RA, IL2RB, IL2RG, IL3, IL3RA, IL4, IL4R, IL5, IL6, IL6R, IL6ST, IL7, IL7R, IL9, IL9R, IRF9, JAK1, JAK2, JAK3, LEPR, LIF, LIFR, MPL, MYC, OSMR, PIAS1, PIAS2, PIAS3, PIAS4, PIK3CA, PIK3CB, PIK3CD, PIK3CG, PIK3R1, PIK3R2, PIK3R3, PIK3R5, PIM1, PRLR, PTPN11, PTPN6, SOCS1, SOCS2, SOCS3, SOCS4, SOCS5, SOCS7, SOS1, SOS2, SPRED1, SPRED2, SPRED3, SPRY1, SPRY2, SPRY3, SPRY4, STAM, STAM2, STAT1, STAT2, STAT3, STAT4, STAT5A, STAT5B, STAT6, TPO, TSLP, TYK2

Column: pone.0096139.s010.xlsx-Sheet1-
Caption: array dataset (Table S6–S9). We also examined growth factors and growth factor receptor expression (**Table S10**)  Expression levels of growth factors and growth factor receptor genes in fetal astrocytes, NSCs, and neurons and astrocytes differentiated from NSCs. (XLSX)  Click here for additional data file
Genes (55): ACKR3, ACVR1, ACVR1B, ACVR1C, ACVR2A, ACVR2B, BMPR1A, BMPR2, CNTFR, CXCR4, CXCR5, CXCR6, EGFR, EPOR, ERBB2, ERBB3, ERBB4, FGFR1, FGFR2, FGFR3, FGFR4, FGFRL1, FLT1, FLT4, GFRA1, GFRA2, GFRA3, GFRA4, GFRAL, GHR, GHRHR, GHSR, IGF1R, IGF2R, KDR, KIT, MET, NGFR, NTRK1, NTRK2, NTRK3, OGFR, OGFRL1, PDGFRA, PDGFRB, PDGFRL, SLITRK1, SLITRK2, SLITRK3, SLITRK4, SLITRK5, SLITRK6, TGFBR1, TGFBR2, TGFBR3

Column: pone.0096139.s006.xlsx-Sheet1-Supplementary_Table_S6_Expression_levels_of_NOTCH_signaling_pathway_genes_in_fetal_astrocytes_NSCs_and_neurons_and_astrocytes_differentiated_from_NSCs; pone.0096139.s006.xlsx-Sheet1-Unnamed_6
Caption: the MAP kinase pathways. We analyzed each of these pathways in our array dataset (**Table S6**)  Expression levels of NOTCH signaling pathway genes in fetal astrocytes, NSCs, and neurons and astrocytes differentiated from NSCs. (XLSX)  Click here for additional data file
Genes (94): ADAM10, ADAM17, APH1A, APH1B, AXIN1, CBL, CCND1, CCNE1, CD44, CDC16, CDKN1A, CFLAR, CHUK, CIRSR, CTNNB1, DLK1, DLL1, DLL3, DLL4, DNER, DTX1, EP300, ERBB2, FBXW7, FOSL1, FUT8, FZD3, GBP2, GLI1, HDAC1, HELT, HES1, HES2, HES4, HES5, HEY1, HEY2, HEYL, HOXB4, HR, IFNG, IL17B, IL2RA, JAG1, JAG2, KAT2A, KAT2B, KRT1, LFNG, LMO2, LNX1, LNX2, LRP5, MAML1, MAP2K7, MFNG, MMP7, MYCL, NCOR2, NCSTN, NEURL1, NEURL1B, NEURL2, NEURL4, NFKB1, NFKB2, NOTCH1, NOTCH2, NOTCH3, NOTCH4, NR4A2, NUMB, NUMBL, PAAF1, PAX5, PDPK1, PPARG, PSEN1, PSEN2, PTCRA, RBPJ, RBPJL, RFNG, RUNX1, SHH, SNW1, STAT6, STIL, SUFU, TEAD1, TLE1, TLE5, VEGFD, ZIC2
